Paper: PMC8430225
Source: Rummagene, which extracts columns of genes from supplementary tables. Genes are given as human symbols even where the study used another organism, and not in the table's order.

Column: Table_1.xlsx-Sheet1-Unnamed_3; Table_1.xlsx-Sheet1-Unnamed_7
Caption: in LUAD. Results showed that hub TF ATM was a driver gene in LUAD (**Table S2**)  Annotation of hub TFs in OncoVar LUAD-related driver genes  Click here for additional data file
Genes (22): ATM BTAF1 CHD1 CNOT6L ELF2 NFAT5 NR2C2 POU2F1 REST SHPRH ZBTB37 ZNF121 ZNF224 ZNF236 ZNF326 ZNF483 ZNF507 ZNF510 ZNF564 ZNF573 ZNF638 ZNF708
